Paper: PMC8221109
Source: Rummagene, which extracts columns of genes from supplementary tables. Genes are given as human symbols even where the study used another organism, and not in the table's order.

Column: fimmu-12-679482.nxml--Gene_Symbol
Caption: response, we examined whether ORF8SARS-CoV-2 affects expression of viral infection-associated innate immune molecules ( **Table 1**)  Viral infection-associated innate immune moleculesIFNβIFIH1DHX58DDX60ZBP1OAS3MX1MX2IFITM1
Genes (8): DDX60, ZBP1, MX1, OAS3, IFITM1, DHX58, IFIH1, MX2
